Paper: PMC13710421
Gene lists read by software from the paper's tables and supplementary files (Rummagene). Names were converted to human gene symbols, whatever the organism studied; row order is not kept.

Column: v1.xml-Table_6-Gene
Genes (18): BAP1 GNA11 TP53 NF1 KIT BRAF GNAQ TERT PIK3CA CTNNB1 JAK2 PTEN MITF IDH1 JAK1 CDKN2A JAK3 RAC1
